Paper: PMC10921356
Source: Rummagene, which extracts columns of genes from supplementary tables. Genes are given as human symbols even where the study used another organism, and not in the table's order.

Column: fgene-15-1331676.nxml-TABLE_2-Gene
Genes (6): PNP, NPAS3, LRFN5, AKAP6, FOXG1, NOVA1
